Paper: PMC10808937
Source: Rummagene, which extracts columns of genes from supplementary tables. Genes are given as human symbols even where the study used another organism, and not in the table's order.

Column: mmc2.xlsx-Table_S1-Gene_Symbol
Genes (246): SOD1 ZFAND6 PACS2 APP PRMT7 EIF2AK3 NR0B2 MFN2 MTHFR MIA2 PYCARD CBS NCAM1 CCL5 PEMT OGG1 HBB UACA SOD2 CCDC88C EDN1 MCUR1 PRMT6 WNT5A PEX2 BRWD1 NSUN2 MTR MMP2 RRM2B CDKN1A PPFIA1 SETX TPP2 PTGS2 UBA5 ACTA2 DDC SLX4 SPON1 CDH3 CASP8 SAFB2 SEMA6D XBP1 BBX CUL1 CRK RB1CC1 ANKRD13A ENAH IQCE LIMS1 DDIT3 VIM DES IPO7 MECP2 VBP1 ITPR1 ZNF644 PRDX6 KCTD5 MMP9 MAPK14 CAT VCAM1 ALB DBF4 POMC BAX JMJD1C NKTR GDNF CARM1 PCNA BTBD8 PCSK5 SSR4 MYO1B IPO9 NT5E ACHE MT1A RELA KLHL7 GH1 TIMP1 HMBS MAPK1 COX5B TOMM34 PRMT1 VEGFA BHMT GATA4 ATG4C H4C16 MEIS2 MAP1B ERN1 DNMT1 SEMA5B NPHS1 ATP7B AHCY CDC42BPA TOP2B DBR1 TMEM168 EIF2S1 AKT1 ANXA10 ZC3H13 PHF3 STAU1 SPRED1 CENPE PON1 ARFGEF1 GFAP ROCK2 RIPK1 NOX4 MARCHF6 PPARGC1A MDM2 GRIN1 SUV39H2 RAB9A BIRC3 RIF1 ZNF507 GSTM3 VPS29 RALGAPA1 KDM2B TTK SUGP2 NLRC3 CCL2 GPT CSRP3 FGF19 ISL1 BCHE NOS3 BIRC2 NFE2L2 ARL13B SLC46A1 PLEKHA7 ATF1 ERO1A APLP2 SP1 BTAF1 RAD50 PLEKHA1 CACNA2D1 SP3 MTRR PDHX MBOAT2 TRPC7 GSTP1 BMS1 GPX1 HSPA5 AKAP17A NFKBIB COL1A2 HSPA9 CASP1 S100A4 EXOSC4 TTF1 CASP7 MYH10 MMP1 KEAP1 TNFAIP3 MCU AHR CCNA2 LIN28A NDC80 TP53 BDNF MAPK8 TJP1 NPHS2 CCNE1 H3-4 MARCKS NFKBIA APOA1 GDI2 PDE5A NKX2-5 DNM1L TSPAN14 MAPK3 VPS36 NOS2 ACADM DUSP1 HSF1 CALR YES1 CDK11B SCAF11 EFR3A H2AX VDAC1 CASP3 BACE1 NEK1 CYBB YTHDC1 CCN4 SLC19A1 MAPK9 SH3KBP1 GSR TIMP2 PDIA4 ATRX BCL2 MSH6 PRMT5 PSEN1 DPY19L1 CXCL8 CCNA1 ALAS2 RAB1B COL1A1 CCDC88A NCF1 EPHB6 SPTBN1 COMT TUBB3 GNMT TNF

Column: mmc2.xlsx-Table_S3-Gene_Symbol
Genes (196): CCDC88A NCF1 MARCHF6 SSR4 YTHDC1 SOD1 CUL1 TUBB3 BTAF1 ERN1 MTR EIF2S1 MAPK9 CALR RELA CRK MTHFR GATA4 DES POMC IQCE UACA VEGFA GDNF BMS1 EXOSC4 IPO9 MCU GPT MMP9 NOS3 PYCARD GSR HSF1 ATF1 DBF4 CCL5 APP MT1A SH3KBP1 PSEN1 MYH10 GDI2 CENPE SETX CCNA2 DDC PLEKHA1 CCDC88C CAT AHCY ATG4C VCAM1 SP3 SPTBN1 MTRR ACTA2 NR0B2 ZC3H13 NPHS1 ITPR1 CYBB SP1 VBP1 H3-4 CASP1 MAPK14 GSTM3 HBB DUSP1 TJP1 SEMA6D PEMT ISL1 TNFAIP3 MFN2 NFE2L2 HSPA9 BCHE MECP2 CXCL8 MMP2 CCNA1 APLP2 ERO1A PEX2 TP53 CBS BIRC2 CCN4 BRWD1 LIMS1 ATP7B SAFB2 TIMP1 TNF CARM1 MMP1 MAPK8 OGG1 PDHX NFKBIA MARCKS ROCK2 CASP7 CSRP3 NOS2 VDAC1 PRMT1 CASP8 MAPK1 PCNA GPX1 KCTD5 ENAH H4C16 CDKN1A PRDX6 ACHE ALB BACE1 GSTP1 NOX4 TPP2 EIF2AK3 TOP2B HMBS KDM2B TSPAN14 NT5E CCL2 EFR3A ANXA10 NFKBIB RB1CC1 HSPA5 ARFGEF1 BBX PDIA4 TTK DNM1L MDM2 SLX4 KEAP1 GFAP BDNF DDIT3 GH1 RAB1B MAP1B PCSK5 PPARGC1A PRMT5 SLC19A1 COX5B BIRC3 VIM TIMP2 CACNA2D1 COL1A1 EDN1 SPRED1 NKTR SPON1 APOA1 IPO7 AHR WNT5A BCL2 VPS29 MSH6 CDC42BPA COMT SCAF11 PRMT7 SOD2 DNMT1 AKT1 MEIS2 GRIN1 JMJD1C S100A4 RRM2B RIPK1 CASP3 BAX RAD50 NSUN2 LIN28A PDE5A SLC46A1 MAPK3 PHF3 PTGS2 XBP1 PON1
